Source: Rummagene, which extracts columns of genes from supplementary tables. Genes are given as human symbols even where the study used another organism, and not in the table's order.

Genes (46): ABCA1, ABCB1, ACACA, ACE, APOA2, APOB, ATF3, BTK, BUB1, CASR, CDC42, CTLA4, CTNNB1, CYP19A1, DSP, FN1, HIF1A, IL1B, IRF3, ITGB1, LDLR, LOX, LRP1, MAT2A, NOTCH2, NR3C1, PALLD, PKD1, POLG, PRMT5, PROC, PTGS2, SEMA3F, STAT3, TGM2, THBS1, TLR2, TLR9, TNFRSF1A, TTK, TXN, UCHL1, UGT1A1, VCAN, VWF, WARS1
Column: mmc4.xlsx-Abbrev_Fig_2-Name

Genes (36): ADAM10, ALOX5, ANXA2, ATP5F1A, CDH1, CLU, CP, CTNNB1, DIABLO, DPYD, DPYSL3, EPHA4, EZR, FN1, FYN, GAP43, HNRNPM, IGF1R, L1CAM, LGALS3, LMNA, MTOR, NDRG1, NPM1, PARP1, PLG, PTEN, PTMA, SOD1, SRC, SYP, TF, TNC, TPT1, VCP, YES1
Column: mmc4.xlsx-Abbrev_Fig_3-Name

Genes (100): ACADL, ACADVL, ACAT2, ACLY, ACOX1, ACSL1, ACSL3, ACTB, AHCY, AHSG, AIFM1, ALOX5, APOA1, APOA2, APOA4, APOB, APOE, ATXN2, C3, CASP3, CES3, CKB, CLU, CPT1A, CREB1, CTH, CTNNB1, CYP19A1, ECHS1, EIF2S1, EPHX2, F2, F7, FABP1, FABP2, FAH, FYN, GAPDH, GCLC, GCLM, GFAP, GNMT, GPT2, GPX1, GRB2, GRK5, GSTT1, H2AX, H6PD, HADHB, HP, HRAS, HSPA5, IKBKG, IQGAP2, KRT18, KRT8, LDLR, LGALS3, LGALS9, MACROH2A1, MAP3K5, MAPK1, MAPK3, MAT1A, MIF, MTOR, NR2F2, NR3C1, OGT, PC, PDCD4, PDIA3, PEBP1, PEMT, PKLR, PKM, PMCH, POR, PRKCB, PTEN, PTMA, PTPN1, PTPN11, RBM39, RBP4, ROCK1, SERPINA1, SLC12A2, SLC27A1, SOD1, SOD2, SRC, TALDO1, TAP1, TFAM, TJP2, TRMU, TXN, UPP1
Column: mmc4.xlsx-Abbrev_Fig_4-Name

Genes (1488): ABCA1, ABCA12, ABCA4, ABCB1, ABCC1, ABCC10, ABCC12, ABCC4, ABCC5, ABI1, ABLIM1, ABRAXAS2, ABTB3, ACACA, ACAD8, ACAN, ACCS, ACE, ACMSD, ACO1, ACOX3, ACP5, ACSBG2, ACSL1, ACTB, ACY1, ADA, ADAM10, ADAM22, ADAMTS1, ADAMTS15, ADAMTS16, ADAMTS7, ADAMTSL2, ADAP2, ADCY3, ADCY6, ADCY8, ADCY9, ADD3, ADGB, ADGRE1, ADGRF5, ADGRG1, ADGRG6, ADGRL2, ADGRV1, ADI1, ADO, ADRM1, AEBP1, AFG3L2, AGBL1, AGMO, AHDC1, AHNAK, AKAP9, ALAS1, ALDH1A2, ALDH1L2, ALG9, ALKAL1, ALPK3, AMD1, AMDHD2, AMOTL2, AMPD3, AMY2A, ANAPC4, ANGPTL5, ANK2, ANK3, ANKIB1, ANKRD10, ANKRD11, ANKRD12, ANKRD52, ANKZF1, ANO5, ANO9, ANPEP, ANXA4, ANXA5, ANXA6, AP1S2, APBA1, APCS, APOA2, APOB, APP, APPBP2, APTX, AQR, ARAP1, ARF4, ARFGEF2, ARFGEF3, ARHGAP1, ARHGAP12, ARHGAP18, ARHGAP19, ARHGAP21, ARHGAP25, ARHGAP28, ARHGAP32, ARHGDIG, ARHGEF26, ARHGEF28, ARHGEF4, ARID4A, ARMC1, ARNT2, ARR3, ARRB1, ARRB2, ARSA, ARSG, ASAP1, ASAP2, ASB17, ASCC3, ASL, ASTN1, ATE1, ATF3, ATG2B, ATM, ATP1B3, ATP2B3, ATP2C1, ATP5F1C, ATP6V1A, ATP6V1H, ATP8B1, ATP8B2, ATPSCKMT, ATRAID, ATRNL1, ATXN2L, AURKA, B3GAT1, B3GNT2, BACE1, BAIAP2, BAZ2A, BBS2, BCAS3, BCCIP, BCO2, BCR, BEGAIN, BICC1, BIN1, BIN3, BIRC6, BLOC1S6, BLTP1, BLTP3A, BLTP3B, BMAL1, BMP10, BMP4, BOLL, BRCA2, BRD3, BRD9, BRINP3, BRIP1, BRSK2, BTBD3, BTD, BTG4, BTK, BUB1, BZW1, C11orf58, C11orf91, C12orf56, C19orf67, C1QL3, C2CD3, C2CD4C, C2orf69, C3, C4A, C5orf15, C5orf24, CA1, CA3, CACNA1A, CACNA2D1, CACUL1, CADPS2, CANT1, CAPN1, CAPN9, CAPRIN1, CASD1, CASP10, CASP8, CASP8AP2, CASQ2, CASR, CBLN1, CBX3, CBX4, CC2D2A, CCDC134, CCDC32, CCDC71, CCDC80, CCDC88C, CCNI2, CCNYL1, CCR8, CCR9, CCT7, CD151, CD164, CD38, CD4, CDC42, CDC42BPB, CDH15, CDH26, CDH3, CDH4, CDH6, CDHR1, CDK12, CDK17, CELA1, CELSR1, CELSR2, CEMIP2, CEP131, CEP152, CEP290, CEP57L1, CETP, CFAP300, CFAP43, CFAP65, CFB, CFLAR, CHD7, CHI3L2, CHMP2B, CHRFAM7A, CHRNA2, CHST10, CHST12, CHST6, CIC, CKB, CKM, CLASP2, CLDN12, CLDN5, CLEC4E, CLINT1, CLIP2, CLNS1A, CLPB, CLPTM1, CLPTM1L, CLTC, CLTCL1, CLUH, CNGA3, CNKSR3, CNNM3, CNOT1, CNOT10, CNOT3, COG1, COL12A1, COL21A1, COL2A1, COL4A5, COL5A3, COL6A3, COL6A6, COL7A1, COLGALT1, COMT, COMTD1, COPB1, COQ5, COQ6, COQ9, CORO1C, CP, CPA1, CPA2, CPNE5, CPT1B, CPT2, CRB2, CRLF1, CROT, CRY2, CSF1, CST1, CTDSP1, CTDSPL2, CTLA4, CTNNB1, CTSL, CTSS, CUL7, CUX2, CXADR, CXCR1, CXorf38, CYBC1, CYP11A1, CYP11B1, CYP17A1, CYP19A1, CYP1A1, CYP27A1, CYP2J2, CYTL1, DAG1, DAGLA, DARS1, DBF4, DBF4B, DCHS1, DCHS2, DDHD2, DDR2, DDX3X, DDX43, DDX52, DDX55, DEAF1, DENND11, DENND4B, DEPDC1, DESI1, DGKI, DHODH, DHX8, DIAPH1, DIO3, DISP3, DLEC1, DLG4, DLL1, DMD, DMRTA2, DMXL2, DNAAF5, DNAAF6, DNAH11, DNAH12, DNAH5, DNAH7, DNAH8, DNAH9, DNAI1, DNAI7, DNAJA3, DNAJB11, DNAJB12, DNAJB13, DNAJB5, DNAJC16, DNAJC30, DNM1, DNMT3A, DNMT3B, DOCK10, DOCK11, DOCK3, DOCK7, DOCK8, DOCK9, DOK2, DPEP1, DPYSL5, DRC8, DSG2, DSP, DTX3L, DUS4L, DYNC1I2, DYNC2I1, DYNLRB2, DYSF, DYTN, EDAR, EDEM1, EEF1A1, EEF1AKMT1, EEF1B2, EEF2, EEIG2, EEPD1, EGFL6, EGLN1, EGR2, EHBP1, EHD3, EIF3D, EIF3G, EIF5, EIF5A, ELMO1, ELP6, EMILIN1, EMILIN2, EML2, EML6, ENGASE, ENO3, ENOX2, ENPP1, EOMES, EP300, EPAS1, EPB41L3, EPHA4, EPPK1, ERAP2, ERC2, ERI2, ERP44, ESCO2, ESR2, ESRRB, ESRRG, ESYT1, ESYT2, ETF1, EXOC3L2, EXOC6B, EXOSC7, EXT2, F10, FABP3, FAM151A, FAM217B, FAM89A, FANCM, FARP2, FASLG, FASN, FASTKD4, FAT1, FAT2, FAT3, FAT4, FBN1, FBN2, FBXL18, FBXL3, FBXO21, FBXO34, FBXO6, FBXW10, FBXW8, FER1L6, FGFR2, FGFR3, FICD, FKBP10, FKBP15, FKBP8, FKBP9, FKRP, FMN1, FMO5, FN1, FNDC4, FOXM1, FOXN3, FOXO1, FOXO3, FOXRED2, FRAS1, FREM1, FREM2, FRMD4B, FRMPD4, FRY, FSHR, FSIP1, FTSJ1, FUCA1, FUT8, FUT9, FYCO1, G6PD, GAA, GADD45A, GALE, GALNT8, GAMT, GAPT, GARNL3, GBE1, GBF1, GDAP2, GDF6, GDPD1, GGCX, GGT5, GIMAP4, GIMAP7, GINS1, GIT2, GK2, GLB1, GLB1L2, GLCCI1, GLDN, GLIPR1, GLS2, GLT8D2, GLUD1, GMDS, GNAI2, GNAL, GNE, GNL1, GNL2, GNPTAB, GNRH1, GOLGA2, GOLGA5, GOLIM4, GOT1, GPALPP1, GPAT2, GPATCH1, GPATCH11, GPC6, GPER1, GPI, GPM6B, GPR156, GPR34, GPR4, GPR55, GPR78, GPR85, GPRC5C, GPRC6A, GPSM1, GPSM2, GPX3, GRB7, GREB1L, GRHL1, GRIA1, GRIA2, GRID2IP, GRIK2, GRIN2C, GRK3, GRK5, GRSF1, GSAP, GSDME, GSN, GSTA1, GSTT1, GTF3C2, GTF3C3, GTPBP3, GTPBP6, GUCY1A1, GUCY2C, GUCY2F, GULP1, GYG1, H2BC14, H4C14, HADH, HBA1, HBB, HBZ, HDAC2, HDAC5, HDGFL1, HEATR1, HEBP2, HECTD1, HECW1, HEPACAM, HERC3, HEXA, HIC2, HIF1A, HIP1, HIVEP2, HK1, HK3, HKDC1, HLA-A, HLA-B, HLA-DPB1, HLA-DQA1, HLA-DRB1, HLA-DRB5, HLA-E, HMBOX1, HMCN1, HMGXB3, HMOX1, HMX3, HNRNPK, HOXA13, HPS6, HRC, HSD17B10, HSD3B7, HSP90B1, HSPA1A, HSPA4, HSPA5, HSPA9, HSPBP1, HTR3A, HTT, HVCN1, HYDIN, IARS1, ICA1, ICOSLG, IDE, IDH2, IFFO1, IFI44, IFIT1, IFRD2, IFT172, IFT56, IGF2R, IGH, IGK, IGSF21, IK, IL16, IL1B, IL1RAP, IL20RA, IL21R, IMP3, INO80, INPP1, INPP5F, INPPL1, INTS6, IP6K1, IP6K2, IPO7, IQSEC1, IQSEC2, IRAG1, IRF3, IRF4, IRF5, IRF7, IRGC, IRS2, ISG20L2, ISM1, ITGA2, ITGA3, ITGA5, ITGA6, ITGA8, ITGB1, ITGB3, ITIH3, ITM2B, ITPR1, ITPRIP, ITSN1, JAG1, JAK1, JAKMIP2, JMJD1C, JMY, JPH1, JPH3, KAT7, KAT8, KATNB1, KATNBL1, KAZN, KBTBD12, KCNG4, KCNH2, KCNJ10, KCNK10, KCNK3, KCNK9, KCNQ5, KCNT2, KCTD12, KDM2A, KDM4C, KHSRP, KIAA1549, KIF13A, KIF16B, KIF1B, KIF20B, KIF21B, KIF23, KIN, KLF5, KLF6, KLHL11, KLHL40, KLHL6, KMT2B, KMT2C, KNDC1, KNTC1, KPNB1, KRT17, LAMA2, LAMA5, LAMB1, LAMB2, LAMC1, LAMC2, LARGE1, LCLAT1, LCN15, LCP1, LCT, LDHD, LDLR, LDLRAP1, LGALS3BP, LGALS4, LHX6, LIF, LIFR, LIG1, LINGO2, LMBRD2, LOX, LOXHD1, LPIN2, LPIN3, LRG1, LRIG3, LRIT2, LRP1, LRP2, LRRC10, LRRC14, LRRC32, LRRC42, LRRC4C, LRRC75B, LRWD1, LUC7L, LYPD6, LYST, MAD1L1, MAGI1, MAN1B1, MAN2A2, MAN2B2, MAP1B, MAP2K4, MAP3K11, MAP3K2, MAP3K9, MAP4K1, MAPK1, MAPK14, MAPKBP1, MASP2, MAST3, MAT2A, MBIP, MCM6, MCTP2, MDGA2, ME2, MED14, MED27, MEF2A, MELTF, MEP1A, METAP1D, METTL4, METTL8, METTL9, MFSD8, MGAM, MICAL3, MLH1, MLXIP, MLYCD, MMAB, MMP17, MMP21, MMP24, MON1A, MPDZ, MPL, MPP4, MPP7, MPRIP, MPST, MR1, MRC1, MROH1, MRPL1, MRPL24, MSS51, MST1R, MT-CO1, MT-CO2, MT-CO3, MT-CYB, MT-ND2, MTCL1, MTERF4, MTFR2, MTHFD1, MTM1, MTRES1, MUC2, MUL1, MUSTN1, MVP, MXD4, MXRA8, MYB, MYBPC1, MYBPC3, MYCL, MYD88, MYH1, MYH10, MYH2, MYH6, MYLK, MYO5A, MYO7A, MYOF, MYOM2, MYT1, NANOG, NAPG, NARS1, NARS2, NASP, NAV3, NBAS, NBEA, NBEAL1, NCAM1, NCAPG2, NCBP1, NCKAP1L, NCOA7, NCOR1, NDUFA10, NDUFS1, NEB, NECTIN3, NEDD4, NEFM, NEK11, NELFB, NEMF, NEMP1, NES, NEU3, NEU4, NEURL1, NICN1, NIN, NIPBL, NLRP12, NLRP4, NME1, NME7, NME8, NMT2, NOG, NOL7, NOP2, NOP58, NOS1, NOS2, NOTCH2, NPAS2, NPAS4, NPR1, NPTN, NPTX1, NPTX2, NR3C1, NR4A1, NRAP, NRIP1, NRM, NRXN3, NSD2, NSF, NSUN4, NSUN7, NT5C2, NUDT12, NUP210, NUP35, NXF2B, NXPH1, NYX, ODC1, OGDH, OGFOD1, OPLAH, OPN4, OPRD1, OPTN, OR10A6, ORC2, OSBPL10, OSBPL1A, OSBPL3, OTOF, OTULIN, P2RX5, PA2G4, PACS2, PAFAH1B2, PALLD, PAOX, PAPLN, PAPPA2, PAQR5, PARD3, PARG, PARP14, PARP4, PATL1, PCDH10, PCDH11X, PCDH12, PCDH15, PCDH7, PCDHA2, PCDHA8, PCDHAC2, PCDHGA11, PCDHGA12, PCK2, PCMTD1, PCNT, PCNX2, PCOLCE, PCSK1, PCSK2, PCSK5, PDCD7, PDE11A, PDE6B, PDGFRB, PDHA1, PDHB, PDS5B, PDZD4, PER1, PFAS, PFKM, PFKP, PGLYRP2, PGM1, PGM3, PGRMC1, PHAF1, PHF8, PHKG1, PHPT1, PHRF1, PIEZO2, PIGQ, PIGR, PIH1D1, PIH1D2, PIK3C3, PIK3CG, PIP5K1C, PIPOX, PITPNC1, PKD1, PKD1L1, PKD1L2, PKD2L1, PKN2, PLA2G15, PLA2G4F, PLAAT3, PLB1, PLCB3, PLCG1, PLCXD1, PLD1, PLD2, PLD3, PLEC, PLEKHA6, PLEKHA7, PLEKHB2, PLEKHG4B, PLEKHN1, PLOD2, PLRG1, PLXDC1, PLXNA1, PLXNA3, PLXNB2, PNP, POC1A, POFUT1, POLA1, POLB, POLG, POLQ, POLR2A, POMK, POR, POU4F1, PPEF1, PPFIA2, PPM1H, PPP1R14A, PPP1R3G, PPP2R2B, PPP2R3C, PPP2R5C, PPP3CA, PPT1, PPTC7, PRAM1, PRDM16, PRDM9, PRDX6, PRKAA2, PRKAB2, PRKCB, PRKCD, PRKCE, PRKG2, PRMT5, PROC, PRODH, PRPF8, PRRC2B, PRSS16, PRSS37, PRTG, PSMB10, PSMB5, PSMB9, PSME3, PTGIS, PTGS2, PTK2, PTPN6, PTPN7, PTPRB, PTPRQ, PTPRZ1, PVALB, PXDN, QSOX2, RAB11FIP1, RAB1A, RAB23, RAB26, RAB27B, RAB39B, RAG1, RAG2, RAMP1, RAPGEF6, RAPSN, RASAL2, RASEF, RASIP1, RASSF1, RBM15, RBM25, RBM26, RBM4, RBM5, RBP3, RBPMS, RBSN, RCBTB2, RCL1, RCN1, RCOR3, RDH12, RDH8, RDX, RERGL, REXO1, RGS9BP, RHOT1, RIPK3, RIPOR1, RIPOR2, RLN3, RND3, RNF123, RNF14, RNF213, RNF34, RNH1, RNPC3, ROBO1, ROCK1, ROCK2, ROR1, RPE65, RPL11, RPLP0, RPN1, RPS15, RPS23, RPS6KA5, RRAS2, RRN3, RTTN, RUSC2, RYR1, RYR2, RYR3, SACK1C, SACS, SAMD3, SAMD9, SART1, SAT2, SATB2, SBF1, SBNO2, SCAMP1, SCARB1, SCN4A, SCUBE3, SDS, SEC13, SEC14L1, SEC14L2, SEC61B, SEC62, SELENBP1, SELENOT, SEMA3F, SEMA4D, SEMA6B, SENP3, SERPINA1, SERPINA10, SERPINA7, SERPINB1, SETX, SGK1, SGK2, SGPL1, SH3BGR, SH3BP4, SH3D19, SH3GL2, SHMT1, SHTN1, SIGLEC1, SIPA1L2, SIRPB1, SKAP1, SLAMF1, SLAMF9, SLC12A3, SLC12A7, SLC15A1, SLC16A13, SLC1A7, SLC22A4, SLC25A12, SLC25A23, SLC25A24, SLC26A3, SLC26A5, SLC26A6, SLC30A4, SLC30A9, SLC34A1, SLC34A2, SLC35D3, SLC35H1, SLC39A7, SLC41A2, SLC4A5, SLC5A7, SLC68A1, SLC6A16, SLC8A1, SLC9A2, SLC9A8, SLIT3, SLITRK1, SLITRK3, SLU7, SMARCAD1, SMARCC1, SMC1A, SMC6, SMCHD1, SMPD4, SMYD1, SMYD2, SND1, SNTG1, SNX11, SNX24, SNX27, SNX29, SORL1, SOWAHC, SOX21, SOX5, SPAG5, SPAG9, SPATA7, SPDYA, SPICE1, SPPL2B, SRBD1, SRCAP, SSH1, SSH2, ST18, ST3GAL1, ST3GAL5, STAB1, STAB2, STAC, STAMBP, STAMBPL1, STAR, STARD13, STARD5, STAT3, STAT4, STIM1, STK32C, STK40, STXBP5, SUCLA2, SUN2, SUSD6, SVEP1, SVIL, SYBU, SYNE1, SYNE2, SYNE3, SYNPO2L, TAAR1, TAB1, TAB2, TAF1, TAF1A, TAF4B, TAF7L, TAF9, TANC2, TANGO2, TAOK2, TASOR, TBC1D5, TBCD, TBL1Y, TBL3, TBX6, TCF12, TCHH, TDP1, TDRD1, TDRD15, TDRD7, TDRKH, TECR, TENM3, TENT4A, TENT5A, TENT5C, TERT, TET3, TEX261, TF, TFR2, TFRC, TG, TGFBR1, TGFBRAP1, TGM1, TGM2, THBS1, THBS4, THOC2, THRA, THRB, TKT, TLR1, TLR2, TLR7, TLR9, TM4SF4, TMC2, TMC3, TMCC1, TMED3, TMEM132D, TMEM178A, TMEM184C, TMEM237, TMEM59, TMEM62, TMEM65, TMTC3, TNFAIP2, TNFRSF1A, TNN, TNNI1, TNNI2, TNNT2, TNRC18, TNS1, TOMM70, TPI1, TPO, TPTE2, TRAPPC6B, TRAPPC9, TRIM14, TRIM16, TRIM25, TRIM35, TRIM69, TRIM77, TRIO, TRMO, TRMT10A, TRMT61B, TRNT1, TRPC4, TRPC5, TRPC6, TRPM1, TRPM4, TSEN34, TSG101, TSHR, TSLIG3A, TSPAN17, TSPAN4, TTC22, TTF1, TTI2, TTK, TTLL4, TTLL5, TTLL9, TTN, TUT1, TXN, TXNDC16, TXNRD2, TYK2, TYMP, TYRO3, TYSND1, UBA3, UBA6, UBC, UBE2O, UBL7, UBLCP1, UBQLN4, UBR1, UBR3, UBR4, UBR5, UBTF, UBXN1, UCHL1, UCP2, UFSP2, UGGT2, UGT1A1, UGT2A1, UGT2B17, UGT8, UHMK1, UMOD, UNC13A, UNC13B, UPF2, USF2, USH2A, USP16, USP28, USP46, USP48, USP5, USP7, UTP11, UTRN, VANGL2, VAV3, VCAN, VCPIP1, VIPR1, VLDLR, VN1R5, VPS13C, VPS13D, VPS4B, VPS52, VPS54, VRK1, VRK3, VSTM2A, VWA1, VWA8, VWF, WARS1, WASHC5, WDR26, WDR27, WDR3, WDR35, WDR43, WDR82, WDR83, WEE1, WNK3, XIAP, XKR9, XRN1, YAF2, YIPF6, YTHDC2, YTHDF1, ZC3H14, ZC3H8, ZDHHC11, ZDHHC18, ZFHX4, ZGPAT, ZHX2, ZIC1, ZMIZ2, ZNF106, ZNF236, ZNF292, ZNF337, ZNF462, ZNF521, ZNF567, ZNF608, ZNF638, ZNF71, ZP1, ZPLD1, ZRANB1, ZRANB3, ZXDC, ZZEF1
Column: mmc1.xlsx-FC_summary_all-MMP25

Genes (1494): ABCA1, ABCA12, ABCA4, ABCB1, ABCC1, ABCC10, ABCC12, ABCC4, ABCC5, ABI1, ABLIM1, ABRAXAS2, ABTB3, ACACA, ACAD8, ACAN, ACCS, ACE, ACMSD, ACO1, ACOX3, ACP5, ACSBG2, ACSL1, ACTB, ACY1, ADA, ADAM10, ADAM22, ADAMTS1, ADAMTS15, ADAMTS16, ADAMTS7, ADAMTSL2, ADAP2, ADCY3, ADCY6, ADCY8, ADCY9, ADD3, ADGB, ADGRE1, ADGRF5, ADGRG1, ADGRG6, ADGRL2, ADGRV1, ADI1, ADO, ADRM1, AEBP1, AFG3L2, AGBL1, AGMO, AHDC1, AHNAK, AKAP9, ALAS1, ALDH1A2, ALDH1L2, ALG9, ALKAL1, ALPK3, AMD1, AMDHD2, AMOTL2, AMPD3, AMY2A, ANAPC4, ANGPTL5, ANK2, ANK3, ANKIB1, ANKRD10, ANKRD11, ANKRD12, ANKRD52, ANKZF1, ANO5, ANO9, ANPEP, ANXA4, ANXA5, ANXA6, AP1S2, APBA1, APCS, APOA2, APOB, APP, APPBP2, APTX, AQR, ARAP1, ARF4, ARFGEF2, ARFGEF3, ARHGAP1, ARHGAP12, ARHGAP18, ARHGAP19, ARHGAP21, ARHGAP25, ARHGAP28, ARHGAP32, ARHGDIG, ARHGEF26, ARHGEF28, ARHGEF4, ARID4A, ARMC1, ARNT2, ARR3, ARRB1, ARRB2, ARSA, ARSG, ASAP1, ASAP2, ASB17, ASCC3, ASL, ASTN1, ATE1, ATF3, ATG2B, ATM, ATP1B3, ATP2B3, ATP2C1, ATP5F1C, ATP6V1A, ATP6V1H, ATP8B1, ATP8B2, ATPSCKMT, ATRAID, ATRNL1, ATXN2L, AURKA, B3GAT1, B3GNT2, BACE1, BAIAP2, BAZ2A, BBS2, BCAS3, BCCIP, BCO2, BCR, BEGAIN, BICC1, BIN1, BIN3, BIRC6, BLOC1S6, BLTP1, BLTP3A, BLTP3B, BMAL1, BMP10, BMP4, BOLL, BRCA2, BRD3, BRD9, BRINP3, BRIP1, BRSK2, BTBD3, BTD, BTG4, BTK, BUB1, BZW1, C11orf58, C11orf91, C12orf56, C19orf67, C1QL3, C2CD3, C2CD4C, C2orf69, C3, C4A, C5orf15, C5orf24, CA1, CA3, CACNA1A, CACNA2D1, CACUL1, CADPS2, CANT1, CAPN1, CAPN9, CAPRIN1, CASD1, CASP10, CASP8, CASP8AP2, CASQ2, CASR, CBLN1, CBX3, CBX4, CC2D2A, CCDC134, CCDC32, CCDC71, CCDC80, CCDC88C, CCNI2, CCNYL1, CCR8, CCR9, CCT7, CD151, CD164, CD38, CD4, CDC42, CDC42BPB, CDH15, CDH26, CDH3, CDH4, CDH6, CDHR1, CDK12, CDK17, CELA1, CELSR1, CELSR2, CEMIP2, CEP131, CEP152, CEP290, CEP57L1, CETP, CFAP300, CFAP43, CFAP65, CFB, CFLAR, CHD7, CHI3L2, CHMP2B, CHRFAM7A, CHRNA2, CHST10, CHST12, CHST6, CIC, CKB, CKM, CLASP2, CLDN12, CLDN5, CLEC4E, CLINT1, CLIP2, CLNS1A, CLPB, CLPTM1, CLPTM1L, CLTC, CLTCL1, CLUH, CNGA3, CNKSR3, CNNM3, CNOT1, CNOT10, CNOT3, COG1, COL12A1, COL21A1, COL2A1, COL4A5, COL5A3, COL6A3, COL6A6, COL7A1, COLGALT1, COMT, COMTD1, COPB1, COQ5, COQ6, COQ9, CORO1C, CP, CPA1, CPA2, CPNE5, CPT1B, CPT2, CRB2, CRLF1, CROT, CRY2, CRYBG1, CSF1, CST1, CTDSP1, CTDSPL2, CTLA4, CTNNB1, CTSL, CTSS, CUL7, CUX2, CXADR, CXCR1, CXorf38, CYBC1, CYP11A1, CYP11B1, CYP17A1, CYP19A1, CYP1A1, CYP27A1, CYP2J2, CYTL1, DAG1, DAGLA, DARS1, DBF4, DBF4B, DCHS1, DCHS2, DDHD2, DDR2, DDX3X, DDX43, DDX52, DDX55, DEAF1, DENND11, DENND4B, DEPDC1, DESI1, DGKI, DHODH, DHX8, DIAPH1, DIO3, DISP3, DLEC1, DLG4, DLL1, DMD, DMRTA2, DMXL2, DNAAF5, DNAAF6, DNAAF8, DNAH11, DNAH12, DNAH5, DNAH7, DNAH8, DNAH9, DNAI1, DNAI7, DNAJA3, DNAJB11, DNAJB12, DNAJB13, DNAJB5, DNAJC16, DNAJC30, DNM1, DNMT3A, DNMT3B, DOCK10, DOCK11, DOCK3, DOCK7, DOCK8, DOCK9, DOK2, DPEP1, DPYSL5, DRC8, DSG2, DSP, DTX3L, DUS4L, DYNC1I2, DYNC2I1, DYNLRB2, DYSF, DYTN, EDAR, EDEM1, EEF1A1, EEF1AKMT1, EEF1B2, EEF2, EEIG2, EEPD1, EGFL6, EGLN1, EGR2, EHBP1, EHD3, EIF3D, EIF3G, EIF5, EIF5A, ELMO1, ELP6, EMILIN1, EMILIN2, EML2, EML6, ENGASE, ENO3, ENOX2, ENPP1, EOMES, EP300, EPAS1, EPB41L3, EPHA4, EPPK1, ERAP2, ERC2, ERI2, ERP44, ESCO2, ESR2, ESRRB, ESRRG, ESYT1, ESYT2, ETF1, EXOC3L2, EXOC6B, EXOSC7, EXT2, F10, FABP3, FAM151A, FAM217B, FAM89A, FANCM, FARP2, FASLG, FASN, FASTKD4, FAT1, FAT2, FAT3, FAT4, FBN1, FBN2, FBXL18, FBXL3, FBXO21, FBXO34, FBXO6, FBXW10, FBXW8, FER1L6, FGFR2, FGFR3, FICD, FKBP10, FKBP15, FKBP8, FKBP9, FKRP, FMN1, FMO5, FN1, FNDC4, FOXM1, FOXN3, FOXO1, FOXO3, FOXRED2, FRAS1, FREM1, FREM2, FRMD4B, FRMPD4, FRY, FSHR, FSIP1, FTSJ1, FUCA1, FUT8, FUT9, FYCO1, G6PD, GAA, GADD45A, GALE, GALNT8, GAMT, GAPT, GARNL3, GBE1, GBF1, GDAP2, GDF6, GDPD1, GGCX, GGT5, GIMAP4, GIMAP7, GINS1, GIT2, GK2, GLB1, GLB1L2, GLCCI1, GLDN, GLIPR1, GLS2, GLT8D2, GLUD1, GMDS, GNAI2, GNAL, GNE, GNL1, GNL2, GNPTAB, GNRH1, GOLGA2, GOLGA5, GOLIM4, GOT1, GPALPP1, GPAT2, GPATCH1, GPATCH11, GPC6, GPER1, GPI, GPM6B, GPR156, GPR34, GPR4, GPR55, GPR78, GPR85, GPRC5C, GPRC6A, GPSM1, GPSM2, GPX3, GRB7, GREB1L, GRHL1, GRIA1, GRIA2, GRID2IP, GRIK2, GRIN2C, GRK3, GRK5, GRSF1, GSAP, GSDME, GSN, GSTA1, GSTT1, GTF3C2, GTF3C3, GTPBP3, GTPBP6, GUCY1A1, GUCY2C, GUCY2F, GULP1, GYG1, H2BC14, H4C14, HADH, HBA1, HBB, HBZ, HDAC2, HDAC5, HDGFL1, HEATR1, HEBP2, HECTD1, HECW1, HEPACAM, HERC3, HEXA, HIC2, HIF1A, HIP1, HIVEP2, HK1, HK3, HKDC1, HLA-A, HLA-B, HLA-DPB1, HLA-DQA1, HLA-DRB1, HLA-DRB5, HLA-E, HMBOX1, HMCN1, HMGXB3, HMOX1, HMX3, HNRNPK, HOXA13, HPS6, HRC, HSD17B10, HSD3B7, HSP90B1, HSPA1A, HSPA4, HSPA5, HSPA9, HSPBP1, HTR3A, HTT, HVCN1, HYDIN, IARS1, ICA1, ICOSLG, IDE, IDH2, IFFO1, IFI44, IFIT1, IFRD2, IFT172, IFT56, IGF2R, IGH, IGK, IGSF21, IK, IL16, IL1B, IL1RAP, IL20RA, IL21R, IMP3, INO80, INPP1, INPP5F, INPPL1, INTS6, IP6K1, IP6K2, IPO7, IQSEC1, IQSEC2, IRAG1, IRF3, IRF4, IRF5, IRF7, IRGC, IRS2, ISG20L2, ISM1, ITGA2, ITGA3, ITGA5, ITGA6, ITGA8, ITGB1, ITGB3, ITIH3, ITM2B, ITPR1, ITPRIP, ITSN1, JAG1, JAK1, JAKMIP2, JMJD1C, JMY, JPH1, JPH3, KAT7, KAT8, KATNB1, KATNBL1, KAZN, KBTBD12, KCNG4, KCNH2, KCNJ10, KCNK10, KCNK3, KCNK9, KCNQ5, KCNT2, KCTD12, KDM2A, KDM4C, KHSRP, KIAA1549, KIF13A, KIF16B, KIF1B, KIF20B, KIF21B, KIF23, KIN, KLF5, KLF6, KLHL11, KLHL40, KLHL6, KMT2B, KMT2C, KNDC1, KNTC1, KPNB1, KRT17, LAMA2, LAMA5, LAMB1, LAMB2, LAMC1, LAMC2, LARGE1, LCLAT1, LCN15, LCP1, LCT, LDHD, LDLR, LDLRAP1, LGALS3BP, LGALS4, LHX6, LIF, LIFR, LIG1, LINGO2, LMBRD2, LOX, LOXHD1, LPIN2, LPIN3, LRG1, LRIG3, LRIT2, LRP1, LRP2, LRRC10, LRRC14, LRRC32, LRRC42, LRRC4C, LRRC75B, LRWD1, LUC7L, LYPD6, LYST, MAD1L1, MAGI1, MAN1B1, MAN2A2, MAN2B2, MAP1B, MAP2K4, MAP3K11, MAP3K2, MAP3K9, MAP4K1, MAPK1, MAPK14, MAPKBP1, MASP2, MAST3, MAT2A, MBIP, MCM6, MCTP2, MDGA2, ME2, MED14, MED27, MEF2A, MELTF, MEP1A, METAP1D, METTL4, METTL8, METTL9, MFSD8, MGAM, MICAL3, MLH1, MLXIP, MLYCD, MMAB, MMP17, MMP21, MMP24, MMP25, MON1A, MPDZ, MPL, MPP4, MPP7, MPRIP, MPST, MR1, MRC1, MROH1, MRPL1, MRPL24, MSS51, MST1R, MT-CO1, MT-CO2, MT-CO3, MT-CYB, MT-ND2, MTCL1, MTERF4, MTFR2, MTHFD1, MTM1, MTRES1, MUC2, MUL1, MUSTN1, MVP, MXD4, MXRA8, MYB, MYBPC1, MYBPC3, MYCL, MYD88, MYH1, MYH10, MYH2, MYH6, MYLK, MYO5A, MYO7A, MYOF, MYOM2, MYT1, NANOG, NAPG, NARS1, NARS2, NASP, NAV3, NBAS, NBEA, NBEAL1, NCAM1, NCAPG2, NCBP1, NCKAP1L, NCOA7, NCOR1, NDUFA10, NDUFS1, NEB, NECTIN3, NEDD4, NEFM, NEK11, NELFB, NEMF, NEMP1, NES, NEU3, NEU4, NEURL1, NICN1, NIN, NIPBL, NLRP12, NLRP4, NME1, NME7, NME8, NMT2, NOG, NOL7, NOP2, NOP58, NOS1, NOS2, NOTCH2, NPAS2, NPAS4, NPR1, NPTN, NPTX1, NPTX2, NR3C1, NR4A1, NRAP, NRIP1, NRM, NRXN3, NSD2, NSF, NSUN4, NSUN7, NT5C2, NUDT12, NUP210, NUP35, NXF2B, NXPH1, NYX, ODC1, OGDH, OGFOD1, OPLAH, OPN4, OPRD1, OPTN, OR10A6, ORC2, OSBPL10, OSBPL1A, OSBPL3, OTOF, OTULIN, P2RX5, PA2G4, PACS2, PAFAH1B2, PALLD, PAOX, PAPLN, PAPPA2, PAQR5, PARD3, PARG, PARP14, PARP4, PATL1, PCDH10, PCDH11X, PCDH12, PCDH15, PCDH7, PCDHA2, PCDHA8, PCDHAC2, PCDHGA11, PCDHGA12, PCK2, PCMTD1, PCNT, PCNX2, PCOLCE, PCSK1, PCSK2, PCSK5, PDCD7, PDE11A, PDE6B, PDGFRB, PDHA1, PDHB, PDS5B, PDZD4, PER1, PFAS, PFKM, PFKP, PGLYRP2, PGM1, PGM3, PGRMC1, PHAF1, PHF8, PHKG1, PHPT1, PHRF1, PIEZO2, PIGQ, PIGR, PIH1D1, PIH1D2, PIK3C3, PIK3CG, PIP5K1C, PIPOX, PITPNC1, PKD1, PKD1L1, PKD1L2, PKD2L1, PKN2, PLA2G15, PLA2G4F, PLAAT3, PLB1, PLCB3, PLCG1, PLCXD1, PLD1, PLD2, PLD3, PLEC, PLEKHA6, PLEKHA7, PLEKHB2, PLEKHG4B, PLEKHN1, PLOD2, PLRG1, PLXDC1, PLXNA1, PLXNA3, PLXNB2, PNP, POC1A, POFUT1, POLA1, POLB, POLG, POLQ, POLR2A, POMK, POR, POU4F1, PPEF1, PPFIA2, PPM1H, PPP1R14A, PPP1R3G, PPP2R2B, PPP2R3C, PPP2R5C, PPP3CA, PPT1, PPTC7, PRAM1, PRDM16, PRDM9, PRDX6, PRKAA2, PRKAB2, PRKCB, PRKCD, PRKCE, PRKG2, PRMT5, PROC, PRODH, PRPF8, PRRC2B, PRSS16, PRSS37, PRTG, PSMB10, PSMB5, PSMB9, PSME3, PTGIS, PTGS2, PTK2, PTPN6, PTPN7, PTPRB, PTPRQ, PTPRZ1, PVALB, PXDN, QSOX2, RAB11FIP1, RAB1A, RAB23, RAB26, RAB27B, RAB39B, RAG1, RAG2, RAMP1, RAPGEF6, RAPSN, RASAL2, RASEF, RASIP1, RASSF1, RBM15, RBM25, RBM26, RBM4, RBM5, RBP3, RBPMS, RBSN, RCBTB2, RCL1, RCN1, RCOR3, RDH12, RDH8, RDX, REG1B, RERGL, REXO1, RGS9BP, RHOT1, RIPK3, RIPOR1, RIPOR2, RLN3, RND3, RNF123, RNF14, RNF213, RNF34, RNH1, RNPC3, ROBO1, ROCK1, ROCK2, ROR1, RPE65, RPL11, RPLP0, RPN1, RPS15, RPS23, RPS6KA5, RRAS2, RRN3, RTTN, RUSC2, RYR1, RYR2, RYR3, SACK1C, SACS, SAMD3, SAMD9, SART1, SAT2, SATB2, SBF1, SBNO2, SCAMP1, SCARB1, SCN4A, SCUBE3, SDS, SEC13, SEC14L1, SEC14L2, SEC61B, SEC62, SELENBP1, SELENOT, SEMA3F, SEMA4D, SEMA6B, SENP3, SEPTIN4, SEPTIN9, SERPINA1, SERPINA10, SERPINA7, SERPINB1, SETX, SGK1, SGK2, SGPL1, SH3BGR, SH3BP4, SH3D19, SH3GL2, SHMT1, SHTN1, SIGLEC1, SIPA1L2, SIRPB1, SKAP1, SLAMF1, SLAMF9, SLC12A3, SLC12A7, SLC15A1, SLC16A13, SLC1A7, SLC22A4, SLC25A12, SLC25A23, SLC25A24, SLC26A3, SLC26A5, SLC26A6, SLC30A4, SLC30A9, SLC34A1, SLC34A2, SLC35D3, SLC35H1, SLC39A7, SLC41A2, SLC4A5, SLC5A7, SLC68A1, SLC6A16, SLC8A1, SLC9A2, SLC9A8, SLIT3, SLITRK1, SLITRK3, SLU7, SMARCAD1, SMARCC1, SMC1A, SMC6, SMCHD1, SMPD4, SMYD1, SMYD2, SND1, SNTG1, SNX11, SNX24, SNX27, SNX29, SORL1, SOWAHC, SOX21, SOX5, SPAG5, SPAG9, SPATA7, SPDYA, SPICE1, SPPL2B, SRBD1, SRCAP, SSH1, SSH2, ST18, ST3GAL1, ST3GAL5, STAB1, STAB2, STAC, STAMBP, STAMBPL1, STAR, STARD13, STARD5, STAT3, STAT4, STIM1, STK32C, STK40, STXBP5, SUCLA2, SUN2, SUSD6, SVEP1, SVIL, SYBU, SYNE1, SYNE2, SYNE3, SYNPO2L, TAAR1, TAB1, TAB2, TAF1, TAF1A, TAF4B, TAF7L, TAF9, TANC2, TANGO2, TAOK2, TASOR, TBC1D5, TBCD, TBL1Y, TBL3, TBX6, TCF12, TCHH, TDP1, TDRD1, TDRD15, TDRD7, TDRKH, TECR, TENM3, TENT4A, TENT5A, TENT5C, TERT, TET3, TEX261, TF, TFR2, TFRC, TG, TGFBR1, TGFBRAP1, TGM1, TGM2, THBS1, THBS4, THOC2, THRA, THRB, TKT, TLR1, TLR2, TLR7, TLR9, TM4SF4, TMC2, TMC3, TMCC1, TMED3, TMEM132D, TMEM178A, TMEM184C, TMEM237, TMEM59, TMEM62, TMEM65, TMTC3, TNFAIP2, TNFRSF1A, TNN, TNNI1, TNNI2, TNNT2, TNRC18, TNS1, TOMM70, TPI1, TPO, TPTE2, TRAPPC6B, TRAPPC9, TRIM14, TRIM16, TRIM25, TRIM35, TRIM69, TRIM77, TRIO, TRMO, TRMT10A, TRMT61B, TRNT1, TRPC4, TRPC5, TRPC6, TRPM1, TRPM4, TSEN34, TSG101, TSHR, TSLIG3A, TSPAN17, TSPAN4, TTC22, TTF1, TTI2, TTK, TTLL4, TTLL5, TTLL9, TTN, TUT1, TXN, TXNDC16, TXNRD2, TYK2, TYMP, TYRO3, TYSND1, UBA3, UBA6, UBC, UBE2O, UBL7, UBLCP1, UBQLN4, UBR1, UBR3, UBR4, UBR5, UBTF, UBXN1, UCHL1, UCP2, UFSP2, UGGT2, UGT1A1, UGT2A1, UGT2B17, UGT8, UHMK1, UMOD, UNC13A, UNC13B, UPF2, USF2, USH2A, USP16, USP28, USP46, USP48, USP5, USP7, UTP11, UTRN, VANGL2, VAV3, VCAN, VCPIP1, VIPR1, VLDLR, VN1R5, VPS13C, VPS13D, VPS4B, VPS52, VPS54, VRK1, VRK3, VSTM2A, VWA1, VWA8, VWF, WARS1, WASHC5, WDR26, WDR27, WDR3, WDR35, WDR43, WDR82, WDR83, WEE1, WNK3, XIAP, XKR9, XRN1, YAF2, YIPF6, YTHDC2, YTHDF1, ZC3H14, ZC3H8, ZDHHC11, ZDHHC18, ZFHX4, ZGPAT, ZHX2, ZIC1, ZMIZ2, ZNF106, ZNF236, ZNF292, ZNF337, ZNF462, ZNF521, ZNF567, ZNF608, ZNF638, ZNF71, ZP1, ZPLD1, ZRANB1, ZRANB3, ZXDC, ZZEF1
Column: mmc1.xlsx-FC_summary_all-Unnamed_12

Genes (98): ACACA, ADAMTS7, ANK3, ANKRD11, ANKRD12, ANO9, CDH6, CDHR1, CTDSP1, CYP17A1, DCHS1, DCHS2, DDHD2, DISP3, DNAH11, DNAH9, DNM1, DNMT3B, DOCK9, DSP, EGLN1, EHBP1, EIF3D, EXOC6B, FAT3, FAT4, FKBP9, FREM2, GLS2, HMCN1, HMGXB3, HSPA5, HYDIN, IDE, IP6K2, ITGA6, JAK1, JMJD1C, KAZN, KCNH2, KDM4C, KIF16B, KIF1B, LAMA2, LAMA5, LAMB1, LAMB2, LDLR, MMP24, MR1, MYH6, MYO7A, NAV3, NBEA, NLRP12, NOTCH2, NRAP, NRIP1, PCDH15, PCDHAC2, PCDHGA12, PCNT, PDE11A, PGM3, PIEZO2, PIK3C3, PIK3CG, PLXNA1, PLXNB2, PPP1R3G, PRKAA2, RASAL2, RBM15, RIPOR1, RUSC2, SACS, SERPINA7, SIRPB1, SLC15A1, SLITRK3, SPPL2B, SYNE1, TBL3, TFR2, THOC2, TNN, TNRC18, TRIO, TTLL4, TTN, TYK2, UTRN, VN1R5, VRK3, VWF, ZNF462, ZXDC, ZZEF1
Column: mmc1.xlsx-FC_significant-Unnamed_0

Paper: PMC6702387 (part 1 of 2)
